Paper: PMC12807241
Gene lists read by software from the paper's tables and supplementary files (Rummagene). Names were converted to human gene symbols, whatever the organism studied; row order is not kept.

Column: TPG2-13-e20032-s003.xlsx-Suppl_Table_S1-Unnamed_3
Genes (6): C6orf47 MSH5 CLIC1 GPANK1 BAG6 PRB3

Column: TPG2-13-e20032-s003.xlsx-Suppl_Table_S1-Unnamed_4
Genes (5): ELANE CASP4 MCAT AQP1 BSG
